Paper: PMC12846175
Gene lists read by software from the paper's tables and supplementary files (Rummagene). Names were converted to human gene symbols, whatever the organism studied; row order is not kept.

Column: sensors-26-00750.nxml-Table_1-Function
Genes (10): ATP5PF, F5, F11, F8, F3, F2, F9, F10, F7, F12
